Paper: PMC8547453
Source: Rummagene, which extracts columns of genes from supplementary tables. Genes are given as human symbols even where the study used another organism, and not in the table's order.

Column: msystems.00964-21-st001.csv--Gene_name
Genes (21): VIP PRSS3 AHSG PRSS1 ACTN3 NEGR1 GNB3 SPINK1 APOE FABP1 SERPINC1 CRP SERPINA3 APOA4 CELA2B ADIPOQ LBP F2 DBH C5 AGT
